Paper: PMC4831595
Gene lists read by software from the paper's tables and supplementary files (Rummagene). Names were converted to human gene symbols, whatever the organism studied; row order is not kept.

Column: ott-9-1981.nxml--Isoenzymes
Caption: the correlation with pathological grades (Table 1), clinical grades (Table 2), and TP53 mutation (**Table 3**)  Correlation of ALDH1 isoenzymes with TP53 mutation status of ovarian cancer patients as a result of Kaplan Mier analysisALDH1A1ALDH1A2ALDH1A3ALDH1B1ALDH1L1
Genes (5): ALDH1A3, ALDH1A1, ALDH1B1, ALDH1L1, ALDH1A2
